Paper: PMC9304736
Source: Rummagene, which extracts columns of genes from supplementary tables. Genes are given as human symbols even where the study used another organism, and not in the table's order.

Column: main.nxml--Gene
Caption: Real-Time PCR Detection System (Bio-Rad, USA). Primers used in this study are presented at **Table 1**  Primers used for RT-qPCRREX1NANOGOCT4KI67RUNX2OSXOCNOPNCOL1A1ALPPPARGLPLCOL10A1SOX9ID1DLX5MSX2PTCH1GLI1HHIPHES1HEY1LFNGBMP2TMEFF1CXXC5LEF1TCF718S
Genes (24): LFNG DLX5 RUNX2 HEY1 TCF7 BMP2 GLI1 COL1A1 PTCH1 PPARG MSX2 NANOG SPP1 TMEFF1 COL10A1 SOX9 BGLAP ID1 LPL LEF1 HHIP POU5F1 HES1 CXXC5
